Paper: PMC11633444
Source: Rummagene, which extracts columns of genes from supplementary tables. Genes are given as human symbols even where the study used another organism, and not in the table's order.

Column: ILMT_14_2364582.nxml-Table_1-Test_items
Genes (6): AFP, ENO2, FER, MUC16, SERPINB3, UCHL1
